Paper: PMC12661646 (part 9 of 11)
Gene lists read by software from the paper's tables and supplementary files (Rummagene). Names were converted to human gene symbols, whatever the organism studied; row order is not kept.

Column: dmm-18-052290-TableS5.xlsx-Table_S9_related_to_Fig5H-Unnamed_372; dmm-18-052290-TableS6.xlsx-Table_S9_related_to_Fig5H-Unnamed_372; dmm-18-052290-TableS7.xlsx-Table_S9_related_to_Fig5H-Unnamed_372; dmm-18-052290-TableS8.xlsx-Table_S9_related_to_Fig5H-Unnamed_372; dmm-18-052290-TableS9.xlsx-Table_S9_related_to_Fig5H-Unnamed_372
Genes (5): DNAJA3, ECM2, GOLGA6A, SLC10A4, TRIM4

Column: dmm-18-052290-TableS5.xlsx-Table_S9_related_to_Fig5H-Unnamed_373; dmm-18-052290-TableS6.xlsx-Table_S9_related_to_Fig5H-Unnamed_373; dmm-18-052290-TableS7.xlsx-Table_S9_related_to_Fig5H-Unnamed_373; dmm-18-052290-TableS8.xlsx-Table_S9_related_to_Fig5H-Unnamed_373; dmm-18-052290-TableS9.xlsx-Table_S9_related_to_Fig5H-Unnamed_373
Genes (5): AMFR, DOCK8, PIK3R1, SYT17, TMEM47

Column: dmm-18-052290-TableS5.xlsx-Table_S9_related_to_Fig5H-Unnamed_374; dmm-18-052290-TableS6.xlsx-Table_S9_related_to_Fig5H-Unnamed_374; dmm-18-052290-TableS7.xlsx-Table_S9_related_to_Fig5H-Unnamed_374; dmm-18-052290-TableS8.xlsx-Table_S9_related_to_Fig5H-Unnamed_374; dmm-18-052290-TableS9.xlsx-Table_S9_related_to_Fig5H-Unnamed_374
Genes (5): ACE, ELAVL2, LACTB, MSN, PPIP5K2

Column: dmm-18-052290-TableS5.xlsx-Table_S9_related_to_Fig5H-Unnamed_375; dmm-18-052290-TableS6.xlsx-Table_S9_related_to_Fig5H-Unnamed_375; dmm-18-052290-TableS7.xlsx-Table_S9_related_to_Fig5H-Unnamed_375; dmm-18-052290-TableS8.xlsx-Table_S9_related_to_Fig5H-Unnamed_375; dmm-18-052290-TableS9.xlsx-Table_S9_related_to_Fig5H-Unnamed_375
Genes (5): CHCHD6, DIAPH2, GABRB2, RASL12, TYRP1

Column: dmm-18-052290-TableS5.xlsx-Table_S9_related_to_Fig5H-Unnamed_376; dmm-18-052290-TableS6.xlsx-Table_S9_related_to_Fig5H-Unnamed_376; dmm-18-052290-TableS7.xlsx-Table_S9_related_to_Fig5H-Unnamed_376; dmm-18-052290-TableS8.xlsx-Table_S9_related_to_Fig5H-Unnamed_376; dmm-18-052290-TableS9.xlsx-Table_S9_related_to_Fig5H-Unnamed_376
Genes (5): ARHGAP36, IGDCC4, N4BP3, RGP1, ZFYVE28

Column: dmm-18-052290-TableS5.xlsx-Table_S9_related_to_Fig5H-Unnamed_377; dmm-18-052290-TableS6.xlsx-Table_S9_related_to_Fig5H-Unnamed_377; dmm-18-052290-TableS7.xlsx-Table_S9_related_to_Fig5H-Unnamed_377; dmm-18-052290-TableS8.xlsx-Table_S9_related_to_Fig5H-Unnamed_377; dmm-18-052290-TableS9.xlsx-Table_S9_related_to_Fig5H-Unnamed_377
Genes (5): CILP2, FAH, MPDZ, PMP2, RMND5B

Column: dmm-18-052290-TableS5.xlsx-Table_S9_related_to_Fig5H-Unnamed_378; dmm-18-052290-TableS6.xlsx-Table_S9_related_to_Fig5H-Unnamed_378; dmm-18-052290-TableS7.xlsx-Table_S9_related_to_Fig5H-Unnamed_378; dmm-18-052290-TableS8.xlsx-Table_S9_related_to_Fig5H-Unnamed_378; dmm-18-052290-TableS9.xlsx-Table_S9_related_to_Fig5H-Unnamed_378
Genes (5): AK3, BAG1, CPLX2, RPAP1, ZER1

Column: dmm-18-052290-TableS5.xlsx-Table_S9_related_to_Fig5H-Unnamed_379; dmm-18-052290-TableS6.xlsx-Table_S9_related_to_Fig5H-Unnamed_379; dmm-18-052290-TableS7.xlsx-Table_S9_related_to_Fig5H-Unnamed_379; dmm-18-052290-TableS8.xlsx-Table_S9_related_to_Fig5H-Unnamed_379; dmm-18-052290-TableS9.xlsx-Table_S9_related_to_Fig5H-Unnamed_379
Genes (5): ABHD17B, CEP152, MRNIP, PARD3, TBC1D7

Column: dmm-18-052290-TableS5.xlsx-Table_S9_related_to_Fig5H-Unnamed_381; dmm-18-052290-TableS6.xlsx-Table_S9_related_to_Fig5H-Unnamed_381; dmm-18-052290-TableS7.xlsx-Table_S9_related_to_Fig5H-Unnamed_381; dmm-18-052290-TableS8.xlsx-Table_S9_related_to_Fig5H-Unnamed_381; dmm-18-052290-TableS9.xlsx-Table_S9_related_to_Fig5H-Unnamed_381
Genes (5): AGBL3, CXCL12, MPP3, PDGFRL, SERPING1

Column: dmm-18-052290-TableS5.xlsx-Table_S9_related_to_Fig5H-Unnamed_382; dmm-18-052290-TableS6.xlsx-Table_S9_related_to_Fig5H-Unnamed_382; dmm-18-052290-TableS7.xlsx-Table_S9_related_to_Fig5H-Unnamed_382; dmm-18-052290-TableS8.xlsx-Table_S9_related_to_Fig5H-Unnamed_382; dmm-18-052290-TableS9.xlsx-Table_S9_related_to_Fig5H-Unnamed_382
Genes (5): CCNF, RPS3, TRDMT1, ZFAND1, ZNF711

Column: dmm-18-052290-TableS5.xlsx-Table_S9_related_to_Fig5H-Unnamed_383; dmm-18-052290-TableS6.xlsx-Table_S9_related_to_Fig5H-Unnamed_383; dmm-18-052290-TableS7.xlsx-Table_S9_related_to_Fig5H-Unnamed_383; dmm-18-052290-TableS8.xlsx-Table_S9_related_to_Fig5H-Unnamed_383; dmm-18-052290-TableS9.xlsx-Table_S9_related_to_Fig5H-Unnamed_383
Genes (5): FBXO25, MAPK8, RIPK2, ROM1, STX5

Column: dmm-18-052290-TableS5.xlsx-Table_S9_related_to_Fig5H-Unnamed_384; dmm-18-052290-TableS6.xlsx-Table_S9_related_to_Fig5H-Unnamed_384; dmm-18-052290-TableS7.xlsx-Table_S9_related_to_Fig5H-Unnamed_384; dmm-18-052290-TableS8.xlsx-Table_S9_related_to_Fig5H-Unnamed_384; dmm-18-052290-TableS9.xlsx-Table_S9_related_to_Fig5H-Unnamed_384
Genes (5): CCDC25, DECR1, FERMT3, IGSF8, NSMCE4A

Column: dmm-18-052290-TableS5.xlsx-Table_S9_related_to_Fig5H-Unnamed_385; dmm-18-052290-TableS6.xlsx-Table_S9_related_to_Fig5H-Unnamed_385; dmm-18-052290-TableS7.xlsx-Table_S9_related_to_Fig5H-Unnamed_385; dmm-18-052290-TableS8.xlsx-Table_S9_related_to_Fig5H-Unnamed_385; dmm-18-052290-TableS9.xlsx-Table_S9_related_to_Fig5H-Unnamed_385
Genes (5): CALB1, CHRNB3, PALD1, PEX19, PLCB3

Column: dmm-18-052290-TableS5.xlsx-Table_S9_related_to_Fig5H-Unnamed_386; dmm-18-052290-TableS6.xlsx-Table_S9_related_to_Fig5H-Unnamed_386; dmm-18-052290-TableS7.xlsx-Table_S9_related_to_Fig5H-Unnamed_386; dmm-18-052290-TableS8.xlsx-Table_S9_related_to_Fig5H-Unnamed_386; dmm-18-052290-TableS9.xlsx-Table_S9_related_to_Fig5H-Unnamed_386
Genes (5): CCSER2, CRH, FCRLB, JPH1, PCDH15

Column: dmm-18-052290-TableS5.xlsx-Table_S9_related_to_Fig5H-Unnamed_387; dmm-18-052290-TableS6.xlsx-Table_S9_related_to_Fig5H-Unnamed_387; dmm-18-052290-TableS7.xlsx-Table_S9_related_to_Fig5H-Unnamed_387; dmm-18-052290-TableS8.xlsx-Table_S9_related_to_Fig5H-Unnamed_387; dmm-18-052290-TableS9.xlsx-Table_S9_related_to_Fig5H-Unnamed_387
Genes (5): FCGR3B, INIP, KLHL1, LIPA, STK3

Column: dmm-18-052290-TableS5.xlsx-Table_S9_related_to_Fig5H-Unnamed_388; dmm-18-052290-TableS6.xlsx-Table_S9_related_to_Fig5H-Unnamed_388; dmm-18-052290-TableS7.xlsx-Table_S9_related_to_Fig5H-Unnamed_388; dmm-18-052290-TableS8.xlsx-Table_S9_related_to_Fig5H-Unnamed_388; dmm-18-052290-TableS9.xlsx-Table_S9_related_to_Fig5H-Unnamed_388
Genes (5): CAMK2G, CNST, EIF3E, KAZALD1, RILPL2

Column: dmm-18-052290-TableS5.xlsx-Table_S9_related_to_Fig5H-Unnamed_389; dmm-18-052290-TableS6.xlsx-Table_S9_related_to_Fig5H-Unnamed_389; dmm-18-052290-TableS7.xlsx-Table_S9_related_to_Fig5H-Unnamed_389; dmm-18-052290-TableS8.xlsx-Table_S9_related_to_Fig5H-Unnamed_389; dmm-18-052290-TableS9.xlsx-Table_S9_related_to_Fig5H-Unnamed_389
Genes (5): ACBD5, CCDC74A, INA, SLC7A11, TRPS1

Column: dmm-18-052290-TableS5.xlsx-Table_S9_related_to_Fig5H-Unnamed_390; dmm-18-052290-TableS6.xlsx-Table_S9_related_to_Fig5H-Unnamed_390; dmm-18-052290-TableS7.xlsx-Table_S9_related_to_Fig5H-Unnamed_390; dmm-18-052290-TableS8.xlsx-Table_S9_related_to_Fig5H-Unnamed_390; dmm-18-052290-TableS9.xlsx-Table_S9_related_to_Fig5H-Unnamed_390
Genes (5): CDC42EP3, HTR3B, SH3PXD2A, TMEM263, UBR5

Column: dmm-18-052290-TableS5.xlsx-Table_S9_related_to_Fig5H-Unnamed_391; dmm-18-052290-TableS6.xlsx-Table_S9_related_to_Fig5H-Unnamed_391; dmm-18-052290-TableS7.xlsx-Table_S9_related_to_Fig5H-Unnamed_391; dmm-18-052290-TableS8.xlsx-Table_S9_related_to_Fig5H-Unnamed_391; dmm-18-052290-TableS9.xlsx-Table_S9_related_to_Fig5H-Unnamed_391
Genes (5): AASDHPPT, EPS8, GLRX3, NEK10, SH2D4A

Column: dmm-18-052290-TableS5.xlsx-Table_S9_related_to_Fig5H-Unnamed_392; dmm-18-052290-TableS6.xlsx-Table_S9_related_to_Fig5H-Unnamed_392; dmm-18-052290-TableS7.xlsx-Table_S9_related_to_Fig5H-Unnamed_392; dmm-18-052290-TableS8.xlsx-Table_S9_related_to_Fig5H-Unnamed_392; dmm-18-052290-TableS9.xlsx-Table_S9_related_to_Fig5H-Unnamed_392
Genes (5): BAG3, FEZ1, PBLD, PPM1K, SLC39A14

Column: dmm-18-052290-TableS5.xlsx-Table_S9_related_to_Fig5H-Unnamed_393; dmm-18-052290-TableS6.xlsx-Table_S9_related_to_Fig5H-Unnamed_393; dmm-18-052290-TableS7.xlsx-Table_S9_related_to_Fig5H-Unnamed_393; dmm-18-052290-TableS8.xlsx-Table_S9_related_to_Fig5H-Unnamed_393; dmm-18-052290-TableS9.xlsx-Table_S9_related_to_Fig5H-Unnamed_393
Genes (5): ESAM, KCNE4, KCNN4, TBC1D12, TIPARP

Column: dmm-18-052290-TableS5.xlsx-Table_S9_related_to_Fig5H-Unnamed_394; dmm-18-052290-TableS6.xlsx-Table_S9_related_to_Fig5H-Unnamed_394; dmm-18-052290-TableS7.xlsx-Table_S9_related_to_Fig5H-Unnamed_394; dmm-18-052290-TableS8.xlsx-Table_S9_related_to_Fig5H-Unnamed_394; dmm-18-052290-TableS9.xlsx-Table_S9_related_to_Fig5H-Unnamed_394
Genes (5): ASPA, HSPB8, IL17RC, NUCB1, TM7SF2

Column: dmm-18-052290-TableS5.xlsx-Table_S9_related_to_Fig5H-Unnamed_395; dmm-18-052290-TableS6.xlsx-Table_S9_related_to_Fig5H-Unnamed_395; dmm-18-052290-TableS7.xlsx-Table_S9_related_to_Fig5H-Unnamed_395; dmm-18-052290-TableS8.xlsx-Table_S9_related_to_Fig5H-Unnamed_395; dmm-18-052290-TableS9.xlsx-Table_S9_related_to_Fig5H-Unnamed_395
Genes (5): CAMKV, DCUN1D2, GRID2, GYS1, RAI1

Column: dmm-18-052290-TableS5.xlsx-Table_S9_related_to_Fig5H-Unnamed_396; dmm-18-052290-TableS6.xlsx-Table_S9_related_to_Fig5H-Unnamed_396; dmm-18-052290-TableS7.xlsx-Table_S9_related_to_Fig5H-Unnamed_396; dmm-18-052290-TableS8.xlsx-Table_S9_related_to_Fig5H-Unnamed_396; dmm-18-052290-TableS9.xlsx-Table_S9_related_to_Fig5H-Unnamed_396
Genes (5): CLPTM1, DLAT, HMGB2, KCNK13, MED31

Column: dmm-18-052290-TableS5.xlsx-Table_S9_related_to_Fig5H-Unnamed_397; dmm-18-052290-TableS6.xlsx-Table_S9_related_to_Fig5H-Unnamed_397; dmm-18-052290-TableS7.xlsx-Table_S9_related_to_Fig5H-Unnamed_397; dmm-18-052290-TableS8.xlsx-Table_S9_related_to_Fig5H-Unnamed_397; dmm-18-052290-TableS9.xlsx-Table_S9_related_to_Fig5H-Unnamed_397
Genes (5): ABCB9, CYTH1, NADK2, PPP1R13L, PRMT9

Column: dmm-18-052290-TableS5.xlsx-Table_S9_related_to_Fig5H-Unnamed_398; dmm-18-052290-TableS6.xlsx-Table_S9_related_to_Fig5H-Unnamed_398; dmm-18-052290-TableS7.xlsx-Table_S9_related_to_Fig5H-Unnamed_398; dmm-18-052290-TableS8.xlsx-Table_S9_related_to_Fig5H-Unnamed_398; dmm-18-052290-TableS9.xlsx-Table_S9_related_to_Fig5H-Unnamed_398
Genes (5): FARP1, GPR158, KLC3, MLX, SLC45A2

Column: dmm-18-052290-TableS5.xlsx-Table_S9_related_to_Fig5H-Unnamed_399; dmm-18-052290-TableS6.xlsx-Table_S9_related_to_Fig5H-Unnamed_399; dmm-18-052290-TableS7.xlsx-Table_S9_related_to_Fig5H-Unnamed_399; dmm-18-052290-TableS8.xlsx-Table_S9_related_to_Fig5H-Unnamed_399; dmm-18-052290-TableS9.xlsx-Table_S9_related_to_Fig5H-Unnamed_399
Genes (5): ABCC3, ANK3, CARTPT, PLOD2, SF3A2

Column: dmm-18-052290-TableS5.xlsx-Table_S9_related_to_Fig5H-Unnamed_400; dmm-18-052290-TableS6.xlsx-Table_S9_related_to_Fig5H-Unnamed_400; dmm-18-052290-TableS7.xlsx-Table_S9_related_to_Fig5H-Unnamed_400; dmm-18-052290-TableS8.xlsx-Table_S9_related_to_Fig5H-Unnamed_400; dmm-18-052290-TableS9.xlsx-Table_S9_related_to_Fig5H-Unnamed_400
Genes (5): DUSP3, EIF4E, GRIK2, MR1, TRMT1

Column: dmm-18-052290-TableS5.xlsx-Table_S9_related_to_Fig5H-Unnamed_401; dmm-18-052290-TableS6.xlsx-Table_S9_related_to_Fig5H-Unnamed_401; dmm-18-052290-TableS7.xlsx-Table_S9_related_to_Fig5H-Unnamed_401; dmm-18-052290-TableS8.xlsx-Table_S9_related_to_Fig5H-Unnamed_401; dmm-18-052290-TableS9.xlsx-Table_S9_related_to_Fig5H-Unnamed_401
Genes (5): AKAP6, C16orf89, DCBLD1, NOVA2, WSB1

Column: dmm-18-052290-TableS5.xlsx-Table_S9_related_to_Fig5H-Unnamed_402; dmm-18-052290-TableS6.xlsx-Table_S9_related_to_Fig5H-Unnamed_402; dmm-18-052290-TableS7.xlsx-Table_S9_related_to_Fig5H-Unnamed_402; dmm-18-052290-TableS8.xlsx-Table_S9_related_to_Fig5H-Unnamed_402; dmm-18-052290-TableS9.xlsx-Table_S9_related_to_Fig5H-Unnamed_402
Genes (5): DAGLB, IL27RA, ING1, SLC25A4, TNFAIP1

Column: dmm-18-052290-TableS5.xlsx-Table_S9_related_to_Fig5H-Unnamed_403; dmm-18-052290-TableS6.xlsx-Table_S9_related_to_Fig5H-Unnamed_403; dmm-18-052290-TableS7.xlsx-Table_S9_related_to_Fig5H-Unnamed_403; dmm-18-052290-TableS8.xlsx-Table_S9_related_to_Fig5H-Unnamed_403; dmm-18-052290-TableS9.xlsx-Table_S9_related_to_Fig5H-Unnamed_403
Genes (5): CDR2L, COG5, PID1, SCHIP1, SYDE1

Column: dmm-18-052290-TableS5.xlsx-Table_S9_related_to_Fig5H-Unnamed_404; dmm-18-052290-TableS6.xlsx-Table_S9_related_to_Fig5H-Unnamed_404; dmm-18-052290-TableS7.xlsx-Table_S9_related_to_Fig5H-Unnamed_404; dmm-18-052290-TableS8.xlsx-Table_S9_related_to_Fig5H-Unnamed_404; dmm-18-052290-TableS9.xlsx-Table_S9_related_to_Fig5H-Unnamed_404
Genes (5): GNRHR, GPI, MSI2, PGAM2, TADA1

Column: dmm-18-052290-TableS5.xlsx-Table_S9_related_to_Fig5H-Unnamed_405; dmm-18-052290-TableS6.xlsx-Table_S9_related_to_Fig5H-Unnamed_405; dmm-18-052290-TableS7.xlsx-Table_S9_related_to_Fig5H-Unnamed_405; dmm-18-052290-TableS8.xlsx-Table_S9_related_to_Fig5H-Unnamed_405; dmm-18-052290-TableS9.xlsx-Table_S9_related_to_Fig5H-Unnamed_405
Genes (5): CAMK4, CARD19, ENAH, NMU, PRX

Column: dmm-18-052290-TableS5.xlsx-Table_S9_related_to_Fig5H-Unnamed_406; dmm-18-052290-TableS6.xlsx-Table_S9_related_to_Fig5H-Unnamed_406; dmm-18-052290-TableS7.xlsx-Table_S9_related_to_Fig5H-Unnamed_406; dmm-18-052290-TableS8.xlsx-Table_S9_related_to_Fig5H-Unnamed_406; dmm-18-052290-TableS9.xlsx-Table_S9_related_to_Fig5H-Unnamed_406
Genes (5): ANAPC1, CCSAP, LAMTOR3, SLC7A3, TJP3

Column: dmm-18-052290-TableS5.xlsx-Table_S9_related_to_Fig5H-Unnamed_407; dmm-18-052290-TableS6.xlsx-Table_S9_related_to_Fig5H-Unnamed_407; dmm-18-052290-TableS7.xlsx-Table_S9_related_to_Fig5H-Unnamed_407; dmm-18-052290-TableS8.xlsx-Table_S9_related_to_Fig5H-Unnamed_407; dmm-18-052290-TableS9.xlsx-Table_S9_related_to_Fig5H-Unnamed_407
Genes (5): CACTIN, CLCN3, CRYL1, PDLIM3, RGPD3

Column: dmm-18-052290-TableS5.xlsx-Table_S9_related_to_Fig5H-Unnamed_408; dmm-18-052290-TableS6.xlsx-Table_S9_related_to_Fig5H-Unnamed_408; dmm-18-052290-TableS7.xlsx-Table_S9_related_to_Fig5H-Unnamed_408; dmm-18-052290-TableS8.xlsx-Table_S9_related_to_Fig5H-Unnamed_408; dmm-18-052290-TableS9.xlsx-Table_S9_related_to_Fig5H-Unnamed_408
Genes (5): CCDC9, GALNT7, GTF3C6, PTPRD, UBTD1

Column: dmm-18-052290-TableS5.xlsx-Table_S9_related_to_Fig5H-Unnamed_409; dmm-18-052290-TableS6.xlsx-Table_S9_related_to_Fig5H-Unnamed_409; dmm-18-052290-TableS7.xlsx-Table_S9_related_to_Fig5H-Unnamed_409; dmm-18-052290-TableS8.xlsx-Table_S9_related_to_Fig5H-Unnamed_409; dmm-18-052290-TableS9.xlsx-Table_S9_related_to_Fig5H-Unnamed_409
Genes (5): GDPD1, HNRNPUL1, MOV10, TAF1D, TRIM2

Column: dmm-18-052290-TableS5.xlsx-Table_S9_related_to_Fig5H-Unnamed_410; dmm-18-052290-TableS6.xlsx-Table_S9_related_to_Fig5H-Unnamed_410; dmm-18-052290-TableS7.xlsx-Table_S9_related_to_Fig5H-Unnamed_410; dmm-18-052290-TableS8.xlsx-Table_S9_related_to_Fig5H-Unnamed_410; dmm-18-052290-TableS9.xlsx-Table_S9_related_to_Fig5H-Unnamed_410
Genes (5): BBC3, CEP57, RHOC, ROBO4, TBC1D19

Column: dmm-18-052290-TableS5.xlsx-Table_S9_related_to_Fig5H-Unnamed_411; dmm-18-052290-TableS6.xlsx-Table_S9_related_to_Fig5H-Unnamed_411; dmm-18-052290-TableS7.xlsx-Table_S9_related_to_Fig5H-Unnamed_411; dmm-18-052290-TableS8.xlsx-Table_S9_related_to_Fig5H-Unnamed_411; dmm-18-052290-TableS9.xlsx-Table_S9_related_to_Fig5H-Unnamed_411
Genes (5): ABCA10, PLIN3, POLL, SH3D19, SLA

Column: dmm-18-052290-TableS5.xlsx-Table_S9_related_to_Fig5H-Unnamed_412; dmm-18-052290-TableS6.xlsx-Table_S9_related_to_Fig5H-Unnamed_412; dmm-18-052290-TableS7.xlsx-Table_S9_related_to_Fig5H-Unnamed_412; dmm-18-052290-TableS8.xlsx-Table_S9_related_to_Fig5H-Unnamed_412; dmm-18-052290-TableS9.xlsx-Table_S9_related_to_Fig5H-Unnamed_412
Genes (5): ASPG, ATP6V1C1, ICAM5, SNX25, UBE2L6

Column: dmm-18-052290-TableS5.xlsx-Table_S9_related_to_Fig5H-Unnamed_413; dmm-18-052290-TableS6.xlsx-Table_S9_related_to_Fig5H-Unnamed_413; dmm-18-052290-TableS7.xlsx-Table_S9_related_to_Fig5H-Unnamed_413; dmm-18-052290-TableS8.xlsx-Table_S9_related_to_Fig5H-Unnamed_413; dmm-18-052290-TableS9.xlsx-Table_S9_related_to_Fig5H-Unnamed_413
Genes (5): BRPF1, DEPTOR, HAS1, KLHL5, TMEM130

Column: dmm-18-052290-TableS5.xlsx-Table_S9_related_to_Fig5H-Unnamed_414; dmm-18-052290-TableS6.xlsx-Table_S9_related_to_Fig5H-Unnamed_414; dmm-18-052290-TableS7.xlsx-Table_S9_related_to_Fig5H-Unnamed_414; dmm-18-052290-TableS8.xlsx-Table_S9_related_to_Fig5H-Unnamed_414; dmm-18-052290-TableS9.xlsx-Table_S9_related_to_Fig5H-Unnamed_414
Genes (5): BCAT2, BLCAP, MTCH2, RRAGA, SMG1

Column: dmm-18-052290-TableS5.xlsx-Table_S9_related_to_Fig5H-Unnamed_415; dmm-18-052290-TableS6.xlsx-Table_S9_related_to_Fig5H-Unnamed_415; dmm-18-052290-TableS7.xlsx-Table_S9_related_to_Fig5H-Unnamed_415; dmm-18-052290-TableS8.xlsx-Table_S9_related_to_Fig5H-Unnamed_415; dmm-18-052290-TableS9.xlsx-Table_S9_related_to_Fig5H-Unnamed_415
Genes (5): MIER2, NECAP2, SLC24A2, TECTA, ZCCHC18

Column: dmm-18-052290-TableS5.xlsx-Table_S9_related_to_Fig5H-Unnamed_416; dmm-18-052290-TableS6.xlsx-Table_S9_related_to_Fig5H-Unnamed_416; dmm-18-052290-TableS7.xlsx-Table_S9_related_to_Fig5H-Unnamed_416; dmm-18-052290-TableS8.xlsx-Table_S9_related_to_Fig5H-Unnamed_416; dmm-18-052290-TableS9.xlsx-Table_S9_related_to_Fig5H-Unnamed_416
Genes (5): ANKDD1A, GPR61, MMP14, PLEKHA4, SC5D

Column: dmm-18-052290-TableS5.xlsx-Table_S9_related_to_Fig5H-Unnamed_417; dmm-18-052290-TableS6.xlsx-Table_S9_related_to_Fig5H-Unnamed_417; dmm-18-052290-TableS7.xlsx-Table_S9_related_to_Fig5H-Unnamed_417; dmm-18-052290-TableS8.xlsx-Table_S9_related_to_Fig5H-Unnamed_417; dmm-18-052290-TableS9.xlsx-Table_S9_related_to_Fig5H-Unnamed_417
Genes (5): DNAJC4, FZD1, NDUFAF6, PPP2R1A, TEF

Column: dmm-18-052290-TableS5.xlsx-Table_S9_related_to_Fig5H-Unnamed_418; dmm-18-052290-TableS6.xlsx-Table_S9_related_to_Fig5H-Unnamed_418; dmm-18-052290-TableS7.xlsx-Table_S9_related_to_Fig5H-Unnamed_418; dmm-18-052290-TableS8.xlsx-Table_S9_related_to_Fig5H-Unnamed_418; dmm-18-052290-TableS9.xlsx-Table_S9_related_to_Fig5H-Unnamed_418
Genes (5): DNASE2, DZIP1L, LPXN, RRM1, USP16

Column: dmm-18-052290-TableS5.xlsx-Table_S9_related_to_Fig5H-Unnamed_419; dmm-18-052290-TableS6.xlsx-Table_S9_related_to_Fig5H-Unnamed_419; dmm-18-052290-TableS7.xlsx-Table_S9_related_to_Fig5H-Unnamed_419; dmm-18-052290-TableS8.xlsx-Table_S9_related_to_Fig5H-Unnamed_419; dmm-18-052290-TableS9.xlsx-Table_S9_related_to_Fig5H-Unnamed_419
Genes (5): ABHD3, DTX4, KCNS2, PRPF31, TP53I13

Column: dmm-18-052290-TableS5.xlsx-Table_S9_related_to_Fig5H-Unnamed_420; dmm-18-052290-TableS6.xlsx-Table_S9_related_to_Fig5H-Unnamed_420; dmm-18-052290-TableS7.xlsx-Table_S9_related_to_Fig5H-Unnamed_420; dmm-18-052290-TableS8.xlsx-Table_S9_related_to_Fig5H-Unnamed_420; dmm-18-052290-TableS9.xlsx-Table_S9_related_to_Fig5H-Unnamed_420
Genes (5): CCND1, DAPK3, EDA, JAK3, TYSND1

Column: dmm-18-052290-TableS5.xlsx-Table_S9_related_to_Fig5H-Unnamed_421; dmm-18-052290-TableS6.xlsx-Table_S9_related_to_Fig5H-Unnamed_421; dmm-18-052290-TableS7.xlsx-Table_S9_related_to_Fig5H-Unnamed_421; dmm-18-052290-TableS8.xlsx-Table_S9_related_to_Fig5H-Unnamed_421; dmm-18-052290-TableS9.xlsx-Table_S9_related_to_Fig5H-Unnamed_421
Genes (5): ANAPC15, CACHD1, CYB5D2, ELL, NSMCE2

Column: dmm-18-052290-TableS5.xlsx-Table_S9_related_to_Fig5H-Unnamed_422; dmm-18-052290-TableS6.xlsx-Table_S9_related_to_Fig5H-Unnamed_422; dmm-18-052290-TableS7.xlsx-Table_S9_related_to_Fig5H-Unnamed_422; dmm-18-052290-TableS8.xlsx-Table_S9_related_to_Fig5H-Unnamed_422; dmm-18-052290-TableS9.xlsx-Table_S9_related_to_Fig5H-Unnamed_422
Genes (5): C1R, HAMP, OTUB1, PANX1, ZIC3

Column: dmm-18-052290-TableS5.xlsx-Table_S9_related_to_Fig5H-Unnamed_423; dmm-18-052290-TableS6.xlsx-Table_S9_related_to_Fig5H-Unnamed_423; dmm-18-052290-TableS7.xlsx-Table_S9_related_to_Fig5H-Unnamed_423; dmm-18-052290-TableS8.xlsx-Table_S9_related_to_Fig5H-Unnamed_423; dmm-18-052290-TableS9.xlsx-Table_S9_related_to_Fig5H-Unnamed_423
Genes (5): ALDH4A1, ANGPTL4, MPV17L, PBX4, RNF141

Column: dmm-18-052290-TableS5.xlsx-Table_S9_related_to_Fig5H-Unnamed_424; dmm-18-052290-TableS6.xlsx-Table_S9_related_to_Fig5H-Unnamed_424; dmm-18-052290-TableS7.xlsx-Table_S9_related_to_Fig5H-Unnamed_424; dmm-18-052290-TableS8.xlsx-Table_S9_related_to_Fig5H-Unnamed_424; dmm-18-052290-TableS9.xlsx-Table_S9_related_to_Fig5H-Unnamed_424
Genes (5): CFAP69, CILP2, DDB1, EIF4G2, TATDN2

Column: dmm-18-052290-TableS5.xlsx-Table_S9_related_to_Fig5H-Unnamed_425; dmm-18-052290-TableS6.xlsx-Table_S9_related_to_Fig5H-Unnamed_425; dmm-18-052290-TableS7.xlsx-Table_S9_related_to_Fig5H-Unnamed_425; dmm-18-052290-TableS8.xlsx-Table_S9_related_to_Fig5H-Unnamed_425; dmm-18-052290-TableS9.xlsx-Table_S9_related_to_Fig5H-Unnamed_425
Genes (5): ATP2B2, BIRC2, CBLL1, PKNOX1, RPSA

Column: dmm-18-052290-TableS5.xlsx-Table_S9_related_to_Fig5H-Unnamed_426; dmm-18-052290-TableS6.xlsx-Table_S9_related_to_Fig5H-Unnamed_426; dmm-18-052290-TableS7.xlsx-Table_S9_related_to_Fig5H-Unnamed_426; dmm-18-052290-TableS8.xlsx-Table_S9_related_to_Fig5H-Unnamed_426; dmm-18-052290-TableS9.xlsx-Table_S9_related_to_Fig5H-Unnamed_426
Genes (5): CSTB, LRP8, NECTIN1, VASN, ZC3HAV1

Column: dmm-18-052290-TableS5.xlsx-Table_S9_related_to_Fig5H-Unnamed_427; dmm-18-052290-TableS6.xlsx-Table_S9_related_to_Fig5H-Unnamed_427; dmm-18-052290-TableS7.xlsx-Table_S9_related_to_Fig5H-Unnamed_427; dmm-18-052290-TableS8.xlsx-Table_S9_related_to_Fig5H-Unnamed_427; dmm-18-052290-TableS9.xlsx-Table_S9_related_to_Fig5H-Unnamed_427
Genes (5): ACCS, AIRE, CACNA2D3, CAV2, DDIT4

Column: dmm-18-052290-TableS5.xlsx-Table_S9_related_to_Fig5H-Unnamed_428; dmm-18-052290-TableS6.xlsx-Table_S9_related_to_Fig5H-Unnamed_428; dmm-18-052290-TableS7.xlsx-Table_S9_related_to_Fig5H-Unnamed_428; dmm-18-052290-TableS8.xlsx-Table_S9_related_to_Fig5H-Unnamed_428; dmm-18-052290-TableS9.xlsx-Table_S9_related_to_Fig5H-Unnamed_428
Genes (5): FAM81A, MET, NAA40, SHC1, TNXB

Column: dmm-18-052290-TableS5.xlsx-Table_S9_related_to_Fig5H-Unnamed_429; dmm-18-052290-TableS6.xlsx-Table_S9_related_to_Fig5H-Unnamed_429; dmm-18-052290-TableS7.xlsx-Table_S9_related_to_Fig5H-Unnamed_429; dmm-18-052290-TableS8.xlsx-Table_S9_related_to_Fig5H-Unnamed_429; dmm-18-052290-TableS9.xlsx-Table_S9_related_to_Fig5H-Unnamed_429
Genes (5): DGKI, GTF2H1, SQSTM1, USP39, WNT2

Column: dmm-18-052290-TableS5.xlsx-Table_S9_related_to_Fig5H-Unnamed_430; dmm-18-052290-TableS6.xlsx-Table_S9_related_to_Fig5H-Unnamed_430; dmm-18-052290-TableS7.xlsx-Table_S9_related_to_Fig5H-Unnamed_430; dmm-18-052290-TableS8.xlsx-Table_S9_related_to_Fig5H-Unnamed_430; dmm-18-052290-TableS9.xlsx-Table_S9_related_to_Fig5H-Unnamed_430
Genes (5): AK4, BRAF, CD69, LFNG, TNIP2

Column: dmm-18-052290-TableS5.xlsx-Table_S9_related_to_Fig5H-Unnamed_431; dmm-18-052290-TableS6.xlsx-Table_S9_related_to_Fig5H-Unnamed_431; dmm-18-052290-TableS7.xlsx-Table_S9_related_to_Fig5H-Unnamed_431; dmm-18-052290-TableS8.xlsx-Table_S9_related_to_Fig5H-Unnamed_431; dmm-18-052290-TableS9.xlsx-Table_S9_related_to_Fig5H-Unnamed_431
Genes (5): ASMTL, FKBP14, PSMG3, RAVER2, SELPLG

Column: dmm-18-052290-TableS5.xlsx-Table_S9_related_to_Fig5H-Unnamed_432; dmm-18-052290-TableS6.xlsx-Table_S9_related_to_Fig5H-Unnamed_432; dmm-18-052290-TableS7.xlsx-Table_S9_related_to_Fig5H-Unnamed_432; dmm-18-052290-TableS8.xlsx-Table_S9_related_to_Fig5H-Unnamed_432; dmm-18-052290-TableS9.xlsx-Table_S9_related_to_Fig5H-Unnamed_432
Genes (5): ASIC1, CABP1, DHRS3, HSPB1, SLC25A6

Column: dmm-18-052290-TableS5.xlsx-Table_S9_related_to_Fig5H-Unnamed_433; dmm-18-052290-TableS6.xlsx-Table_S9_related_to_Fig5H-Unnamed_433; dmm-18-052290-TableS7.xlsx-Table_S9_related_to_Fig5H-Unnamed_433; dmm-18-052290-TableS8.xlsx-Table_S9_related_to_Fig5H-Unnamed_433; dmm-18-052290-TableS9.xlsx-Table_S9_related_to_Fig5H-Unnamed_433
Genes (5): BIN2, EXTL1, PARM1, TAF6, TMCO4

Column: dmm-18-052290-TableS5.xlsx-Table_S9_related_to_Fig5H-Unnamed_434; dmm-18-052290-TableS6.xlsx-Table_S9_related_to_Fig5H-Unnamed_434; dmm-18-052290-TableS7.xlsx-Table_S9_related_to_Fig5H-Unnamed_434; dmm-18-052290-TableS8.xlsx-Table_S9_related_to_Fig5H-Unnamed_434; dmm-18-052290-TableS9.xlsx-Table_S9_related_to_Fig5H-Unnamed_434
Genes (5): FAAP20, METAP2, PTPDC1, RGS14, WASL

Column: dmm-18-052290-TableS5.xlsx-Table_S9_related_to_Fig5H-Unnamed_435; dmm-18-052290-TableS6.xlsx-Table_S9_related_to_Fig5H-Unnamed_435; dmm-18-052290-TableS7.xlsx-Table_S9_related_to_Fig5H-Unnamed_435; dmm-18-052290-TableS8.xlsx-Table_S9_related_to_Fig5H-Unnamed_435; dmm-18-052290-TableS9.xlsx-Table_S9_related_to_Fig5H-Unnamed_435
Genes (5): AGFG2, DDR2, FANCC, NMD3, SLC6A12

Column: dmm-18-052290-TableS5.xlsx-Table_S9_related_to_Fig5H-Unnamed_436; dmm-18-052290-TableS6.xlsx-Table_S9_related_to_Fig5H-Unnamed_436; dmm-18-052290-TableS7.xlsx-Table_S9_related_to_Fig5H-Unnamed_436; dmm-18-052290-TableS8.xlsx-Table_S9_related_to_Fig5H-Unnamed_436; dmm-18-052290-TableS9.xlsx-Table_S9_related_to_Fig5H-Unnamed_436
Genes (5): ARPC3, C15orf40, KCNB1, PEA15, TMEM176B

Column: dmm-18-052290-TableS5.xlsx-Table_S9_related_to_Fig5H-Unnamed_437; dmm-18-052290-TableS6.xlsx-Table_S9_related_to_Fig5H-Unnamed_437; dmm-18-052290-TableS7.xlsx-Table_S9_related_to_Fig5H-Unnamed_437; dmm-18-052290-TableS8.xlsx-Table_S9_related_to_Fig5H-Unnamed_437; dmm-18-052290-TableS9.xlsx-Table_S9_related_to_Fig5H-Unnamed_437
Genes (5): AGPAT2, BLVRA, KCNA1, MAPKAPK2, SV2A

Column: dmm-18-052290-TableS5.xlsx-Table_S9_related_to_Fig5H-Unnamed_438; dmm-18-052290-TableS6.xlsx-Table_S9_related_to_Fig5H-Unnamed_438; dmm-18-052290-TableS7.xlsx-Table_S9_related_to_Fig5H-Unnamed_438; dmm-18-052290-TableS8.xlsx-Table_S9_related_to_Fig5H-Unnamed_438; dmm-18-052290-TableS9.xlsx-Table_S9_related_to_Fig5H-Unnamed_438
Genes (5): CNBP, GSG1, NAE1, TYW5, URGCP

Column: dmm-18-052290-TableS5.xlsx-Table_S9_related_to_Fig5H-Unnamed_439; dmm-18-052290-TableS6.xlsx-Table_S9_related_to_Fig5H-Unnamed_439; dmm-18-052290-TableS7.xlsx-Table_S9_related_to_Fig5H-Unnamed_439; dmm-18-052290-TableS8.xlsx-Table_S9_related_to_Fig5H-Unnamed_439; dmm-18-052290-TableS9.xlsx-Table_S9_related_to_Fig5H-Unnamed_439
Genes (5): AEBP1, CDK2AP1, FAM131B, PDLIM5, RAC3

Column: dmm-18-052290-TableS5.xlsx-Table_S9_related_to_Fig5H-Unnamed_440; dmm-18-052290-TableS6.xlsx-Table_S9_related_to_Fig5H-Unnamed_440; dmm-18-052290-TableS7.xlsx-Table_S9_related_to_Fig5H-Unnamed_440; dmm-18-052290-TableS8.xlsx-Table_S9_related_to_Fig5H-Unnamed_440; dmm-18-052290-TableS9.xlsx-Table_S9_related_to_Fig5H-Unnamed_440
Genes (5): ANTXR2, EIF2B1, IQCC, POLD2, TPST1

Column: dmm-18-052290-TableS5.xlsx-Table_S9_related_to_Fig5H-Unnamed_441; dmm-18-052290-TableS6.xlsx-Table_S9_related_to_Fig5H-Unnamed_441; dmm-18-052290-TableS7.xlsx-Table_S9_related_to_Fig5H-Unnamed_441; dmm-18-052290-TableS8.xlsx-Table_S9_related_to_Fig5H-Unnamed_441; dmm-18-052290-TableS9.xlsx-Table_S9_related_to_Fig5H-Unnamed_441
Genes (5): FNDC5, GCK, PBXIP1, PKIA, RERGL

Column: dmm-18-052290-TableS5.xlsx-Table_S9_related_to_Fig5H-Unnamed_442; dmm-18-052290-TableS6.xlsx-Table_S9_related_to_Fig5H-Unnamed_442; dmm-18-052290-TableS7.xlsx-Table_S9_related_to_Fig5H-Unnamed_442; dmm-18-052290-TableS8.xlsx-Table_S9_related_to_Fig5H-Unnamed_442; dmm-18-052290-TableS9.xlsx-Table_S9_related_to_Fig5H-Unnamed_442
Genes (5): CAND1, INAVA, KALRN, KYAT1, LHX2

Column: dmm-18-052290-TableS5.xlsx-Table_S9_related_to_Fig5H-Unnamed_443; dmm-18-052290-TableS6.xlsx-Table_S9_related_to_Fig5H-Unnamed_443; dmm-18-052290-TableS7.xlsx-Table_S9_related_to_Fig5H-Unnamed_443; dmm-18-052290-TableS8.xlsx-Table_S9_related_to_Fig5H-Unnamed_443; dmm-18-052290-TableS9.xlsx-Table_S9_related_to_Fig5H-Unnamed_443
Genes (5): BRSK1, C12orf57, CNTNAP3, IFI16, KSR2

Column: dmm-18-052290-TableS5.xlsx-Table_S9_related_to_Fig5H-Unnamed_444; dmm-18-052290-TableS6.xlsx-Table_S9_related_to_Fig5H-Unnamed_444; dmm-18-052290-TableS7.xlsx-Table_S9_related_to_Fig5H-Unnamed_444; dmm-18-052290-TableS8.xlsx-Table_S9_related_to_Fig5H-Unnamed_444; dmm-18-052290-TableS9.xlsx-Table_S9_related_to_Fig5H-Unnamed_444
Genes (5): FRK, PTPN13, TMEM245, VPS11, ZNF274

Column: dmm-18-052290-TableS5.xlsx-Table_S9_related_to_Fig5H-Unnamed_445; dmm-18-052290-TableS6.xlsx-Table_S9_related_to_Fig5H-Unnamed_445; dmm-18-052290-TableS7.xlsx-Table_S9_related_to_Fig5H-Unnamed_445; dmm-18-052290-TableS8.xlsx-Table_S9_related_to_Fig5H-Unnamed_445; dmm-18-052290-TableS9.xlsx-Table_S9_related_to_Fig5H-Unnamed_445
Genes (5): FDPS, PCOLCE2, PIP5K1B, RWDD1, TCEA2
